Paper: PMC9724255
Source: Rummagene, which extracts columns of genes from supplementary tables. Genes are given as human symbols even where the study used another organism, and not in the table's order.

Column: 13148_2022_Article_1379.nxml--Gene_symbol
Caption: NASH-O samples from patients who have not developed HCCs. Therefore, for discrimination of the **2**  The 21 CpG sites for which receiver operating characteristic curve analysis showed area under the curve (AUC) values larger than 0.95 for discrimination of non-cancerous liver tissue samples showing non-alcoholic steatohepatitis (NASH) from partial hepatectomy specimens from patients with hepatocellular carcinoma (HCC) (NASH-W) from normal liver tissue samples (NLT), and larger than 85% specificity for discrimination of NASH-W samples from non-cancerous liver tissue samples showing NASH from biopsy specimens from patients with morbid obesity but without HCC (NASH-O)DNA methylation statuseC7orf50NRBF2FOXD4L1LOC401242STK17AZSWIM6ZC3H3APOMNIPAL2LOC440461LOC285847SLC45A3GPR125
Genes (10): FOXD4L1, APOM, ZSWIM6, ADGRA3, STK17A, SLC45A3, ZC3H3, NRBF2, NIPAL2, CHLSN
